Source: Rummagene, which extracts columns of genes from supplementary tables. Genes are given as human symbols even where the study used another organism, and not in the table's order.

Genes (36): AHCY, AKAP8L, ASAH1, ATIC, BHLHE40, CCAR2, CNOT7, DNAJC19, ERAP1, ERCC1, FEZ2, HLA-F, HMG20B, HNRNPH3, ICA1, KLF9, LCMT1, LPIN2, LRBA, LYPLA1, MARCHF2, MGAT5, MID1IP1, PABIR3, POLR2L, PPHLN1, PSMB4, PSMC6, RABAC1, SETD5, SH3BP5, STARD3NL, SYTL3, TSPAN31, UBTF, USP22
Column: 41698_2025_1236_MOESM1_ESM.pdf-1136-CDC26

Genes (35): ASCC1, ATP9B, CALCOCO1, CCDC32, CD4, CDC42SE2, COA1, CYB5B, DRG1, EBP, EMC6, EMC7, GMDS, HPRT1, ILF2, KLHL6, KMT2A, PDCD2, PLSCR1, PRKAA1, PTOV1, RASSF5, RBM3, RBM5, RNF11, SRP72, SRPRA, TFPT, TIAM1, TMED10, TMEM222, TOB2, TRIM69, TRMT10C, UBL7
Column: 41698_2025_1236_MOESM1_ESM.pdf-1137-ZNF638

Genes (36): ADK, BCAP29, CAPN7, CERS5, CHST11, CHURC1, COA4, CTCF, CWC22, ESYT2, FAM89B, FARS2, GET4, GLOD4, GOT2, INO80E, LSM4, MMADHC, MRPS16, NIN, PDCD6, PRKCH, RB1CC1, SFSWAP, TBK1, TMEM242, UBE3A, UFM1, VPS4A, XAF1, XPA, ZBTB16, ZCCHC7, ZDHHC24, ZMYND8, ZNF580
Column: 41698_2025_1236_MOESM1_ESM.pdf-1138-PNMA1

Genes (34): ACSL3, APOL3, APOL6, COG4, CSKMT, DDRGK1, DNAJC4, EFTUD2, GOLGA7, LSM8, MCUR1, MRPL1, MRPL43, MTCH1, NOLC1, OFD1, PAG1, PNKD, PSMD9, PTPA, RAB11FIP1, RAB8B, RIOK3, SEPTIN11, SFI1, SIPA1L1, SNX9, STIM1, TMEM109, TMEM156, TMEM245, TOM1, TRAM1, ZNF146
Column: 41698_2025_1236_MOESM1_ESM.pdf-1139-NDUFV2

Genes (35): AFTPH, BLOC1S2, CEP57, CGRRF1, CHD6, COX16, DCP2, ESF1, FSAF1, FXR1, GPBP1, HDAC3, KRCC1, LGALS3BP, LPIN1, PCNA, RASGRP1, RCE1, RLIG1, RWDD4, SCOC, SENP7, SIKE1, SNRPB2, SNX1, SPCS3, SRSF9, SSBP1, STAG2, STX10, TFDP2, TMEM170A, TNFRSF14, WHAMM, YLPM1
Column: 41698_2025_1236_MOESM1_ESM.pdf-1140-ATAD2B

Genes (36): APEH, ATP5MJ, ATXN7L3B, CCDC82, CD46, CEACAM21, CHN1, COPA, HSPBP1, IFNG, KAT8, KCTD20, LMBRD1, MCRS1, MEAF6, MRPS12, MRPS15, NDUFB5, PDCL3, PDHA1, PEBP1, PGLS, PRPF38B, PRPF40A, RIF1, RUVBL2, STX5, TMEM120A, TSC22D4, TSLIG1, TXN2, UROD, WASHC4, YIF1A, ZBED11, ZNF493
Column: 41698_2025_1236_MOESM1_ESM.pdf-1141-SYNRG

Genes (36): AP1G2, ARL2BP, ATXN2L, BOD1L1, BOP1, CACNA2D4, CLASRP, CLEC2D, COQ7, DDA1, DENR, EEA1, FYTTD1, GDI1, GNAI3, GPHN, HAUS1, HSPA2, ISOC1, KRI1, MAD1L1, MPG, NFKBIB, NMD3, PICALM, PIH1D1, RAB9A, RGL4, RIOK2, RSAD1, TAF3, TGS1, TMEM248, TMEM71, TUT7, ZFC3H1
Column: 41698_2025_1236_MOESM1_ESM.pdf-1142-TSR3

Genes (36): ANKRD44, APMAP, APTX, ARL8B, BCL3, BCL7B, BPGM, CCDC85B, CCPG1, CEP68, DDX46, DMAP1, ERN1, FAM120B, FUNDC2, HOOK3, MAP3K2, OSBPL9, PCGF5, PRRC2A, PYHIN1, RALA, RASAL3, RBCK1, RBM48, ROCK1, SUPT20H, TBL1XR1, TIPRL, TNKS2, TRIM11, TRMT112, UBL3, VTI1A, ZNF217, ZNF428
Column: 41698_2025_1236_MOESM1_ESM.pdf-1143-AFG3L2

Genes (34): ACSF3, ANTKMT, ARL6IP6, ATF6, ATP6V1E1, CABIN1, CCNK, CLCN3, CLPTM1, DAZAP1, DUSP22, ELAVL1, FAM110A, FOXJ3, FYRD1, GPR65, MTF2, NDUFB6, NRDC, NSRP1, OSTC, POP4, PTK2B, REST, SLC5A3, TRAFD1, TRIM44, TXNL4A, UGCG, VDAC2, WAS, WDFY2, ZFR, ZNF207
Column: 41698_2025_1236_MOESM1_ESM.pdf-1144-CANX

Genes (36): ANKRD13A, ARAF, ATL3, ATP6AP2, CCS, CD320, CFDP1, CLK3, CSNK1A1, DPH1, ESD, HADHA, HENMT1, HSPA1B, IL10RA, ILF3, IPO5, KRIT1, LARS1, MMGT1, MNAT1, MRPS2, NBDY, OGA, PPM1B, PRKX, PRPF4, PSMD3, RCN2, RGS19, RGS2, SSR3, SUPT6H, TMEM223, UBQLN2, UIMC1
Column: 41698_2025_1236_MOESM1_ESM.pdf-1145-ATF6B

Genes (36): ABCF1, ACAT2, ADA2, B4GALT1, BLOC1S4, BLTP1, CCDC57, CDC25B, CSTPP1, DIPK1A, ERG28, FOXO1, GLTP, HEXB, MAGT1, MED19, METAP2, MLF2, MON2, N4BP2, NDUFAF4, NUP210, PHKB, PIM3, PPP1R11, RARA, RNF126, SHARPIN, TBC1D1, TBC1D22A, TERF2IP, TRAPPC4, UQCR11, VAPB, ZNF143, ZPR1
Column: 41698_2025_1236_MOESM1_ESM.pdf-1146-PRKAR2A

Genes (36): ANXA11, APPL1, ARHGAP25, ASXL1, BIRC6, CCDC69, CELF1, DENND4C, EIF2B1, ETF1, ETNK1, GIPC1, GSTM1, GZMM, INTS11, KCNAB2, LAMTOR3, LSM1, MT1X, MYD88, NAB1, NMI, NSMCE1, PARP9, RAB2A, RABGGTA, SMARCB1, SMIM20, SNRPA1, TIFA, TIMM17A, TMX3, TNRC6C, UBR1, UCKL1, ZKSCAN1
Column: 41698_2025_1236_MOESM1_ESM.pdf-1147-ITM2B

Genes (36): AKAP7, BAZ1B, CAST, CBFB, CCDC186, GTF2E2, GTF3C5, HELQ, IK, ILKAP, IP6K2, LYAR, MAP3K4, MOB3A, MRPL14, MRPL40, PHF12, PMAIP1, POLR3GL, PPT1, PREX1, PTP4A2, RBM25, RTCB, SKIC3, SMU1, SNX20, SPEN, SPON2, SPTLC1, STT3B, STYXL1, TIMM13, TMEM141, TOR3A, TRADD
Column: 41698_2025_1236_MOESM1_ESM.pdf-1148-COPB1

Genes (35): ALDH9A1, ATF5, ATP5ME, CD27, CHMP1A, DDX52, DMAC2L, DNAJC1, EFCAB14, ELP6, EMC10, GOLGB1, HSPA1A, LMBR1L, MED15, MICAL1, MPHOSPH6, MPPE1, MRPS18C, NEK1, QRICH1, RFC1, RNF4, SAYSD1, SLMAP, SMARCA4, SMC5, SNAP29, SS18L2, TMEM60, TOX4, TRIAP1, TSPAN14, WNK1, YBEY
Column: 41698_2025_1236_MOESM1_ESM.pdf-1149-RNF220

Genes (34): ARIH2, CDR2, CLK4, COPG1, DCTD, DNASE2, EPM2AIP1, HACD3, HSPA4, IRF7, LEPROT, LMAN1, MAP3K1, MRPL57, MRPS25, MVB12A, MYO9B, NOC2L, NUDT22, PEF1, POC1B, PREB, PTPRCAP, RAB5A, RBM26, RPP21, SLC39A1, SPTY2D1, TAB2, TMEM208, TMEM258, TRMO, UQCRH, VPS29
Column: 41698_2025_1236_MOESM1_ESM.pdf-1150-MRPL33

Genes (36): AAMP, ABCB7, ACTR10, ANKRD39, APBA3, ATP6V1B2, BID, C3orf38, CDC42EP3, CYB5R4, DHX9, DUSP12, ELOVL5, FAM162A, GPATCH8, HNRNPF, LRRC8D, LSM3, MRPS30, POLR1C, PSMD10, RNASEK, RNF5, RPA2, SBNO1, SET, SNRNP35, SRM, TKT, TLE3, TM7SF3, TXNDC15, UBA5, UBE2J1, UNC13D, WBP11
Column: 41698_2025_1236_MOESM1_ESM.pdf-1151-H2AFZ

Genes (35): AQP3, ARRB2, C1D, C9orf78, CCR6, CNIH4, FLII, FMNL3, GDI2, HACD4, ING3, LEMD3, MIF4GD, MLEC, MRPL54, MRPS9, OST4, POLR3C, POLR3K, PPID, R3HDM2, RAB5B, RANGAP1, RIOK1, RNF166, SELENOM, SLC38A10, STX17, TECR, TFG, TXLNG, UBAP2L, UBE2D1, UBIAD1, WWP2
Column: 41698_2025_1236_MOESM1_ESM.pdf-1152-TMEM126B

Genes (36): ABTB1, AKAP11, BABAM2, BDH2, CCDC117, ERGIC3, ESYT1, FNBP4, GIMAP1, GLG1, GTF3A, IMMT, IREB2, KLRG1, LATS1, LRRFIP1, MAN1B1, MRPL22, MRPS18B, MSI2, MTHFS, NME3, NONO, PDCD5, PELP1, PRELID3B, PRP4K, SIDT1, SOD1, SPOP, TMEM216, TRIM8, USP34, VCP, XAB2, YIPF4
Column: 41698_2025_1236_MOESM1_ESM.pdf-1153-PPP2CA

Genes (33): ACAA1, ARFGAP3, AZIN1, CIAO2B, CRYZL1, DDB1, DENND6A, ECI2, EPRS1, GADD45GIP1, MOB2, NAA50, NDUFS4, OTULIN, PDCD6IP, PRPF6, RAD23A, SLC52A2, SRSF11, STAMBP, SUGT1, TCAF2, TGOLN2, THOC7, TMBIM1, TRIM13, UBAC2, VAMP4, VPS72, VRK1, WDR48, WDR75, ZNF655
Column: 41698_2025_1236_MOESM1_ESM.pdf-1154-SNAPC5

Genes (36): AKAP17A, ARFGEF1, BTN3A3, CEP20, COPS8, CRBN, CREBL2, DPP9, HIPK1, KDM5C, LRRC59, LSM5, MKLN1, MLX, MRPS11, NDUFC1, NKAP, NOP56, NSUN6, PDCD7, PHTF1, POP5, PREP, PRPS2, PTPN18, RFX5, SCAMP3, SEC23A, SKIC8, SMC3, TAPBP, TMEM18, TRIP12, UBE2E3, ZFYVE27, ZNF830
Column: 41698_2025_1236_MOESM1_ESM.pdf-1155-ATF7IP

Genes (35): AGO2, BRWD1, C1orf174, CFAP20, DCAF7, EDEM2, GIMAP7, GNPTG, HMGN3, IL16, ITSN2, LAMP1, MGST3, NUDCD2, OSGEP, PPP4R3B, PRPF18, PSD4, RAMAC, RANGRF, REV3L, RHEB, RLIM, RNASEH1, SCO1, SLC20A1, SLC3A2, STX16, SUCLG1, TRIP11, UBE2G1, USP10, VTA1, ZC3H12D, ZRSR2
Column: 41698_2025_1236_MOESM1_ESM.pdf-1156-SERTAD2

Genes (35): ATAD1, BBC3, BLMH, CDK4, CLPX, COA6, CRYL1, DDX54, DMAC1, DPY30, EXOC4, EXOSC10, GCHFR, GIMAP5, HECA, HMGN4, KMT5B, MANF, NDUFA10, NSF, PEPD, PLCB2, RHOB, RTL8C, SNW1, SP100, TFIP11, TM9SF2, TMEM183A, TMEM204, TRAF3, UBALD2, USP38, VPS26B, ZNF862
Column: 41698_2025_1236_MOESM1_ESM.pdf-1157-PPP2R2A

Genes (36): AP1B1, BDP1, BLOC1S6, BLTP2, BOLA3, C5orf15, CASP8, CHTOP, CTSL, CWF19L2, CYB561D2, DNAJC10, DTX3L, ECHS1, FRYL, GTF2F1, HPS1, HTATSF1, IL10RB, IMPDH1, LINS1, NEK7, NME2, NTAN1, PPM1A, REX1BD, RNF10, SAT1, SMG1, STUB1, SUDS3, TFAM, THAP4, TTC17, TTC39C, ZNF431
Column: 41698_2025_1236_MOESM1_ESM.pdf-1158-CTDSPL2

Genes (36): AGPAT5, ARID2, ASPSCR1, CCM2, CHMP2B, CINP, DCXR, DDX50, EML3, EVI2A, FBXO7, GADD45A, GALT, GMIP, GOPC, HELZ, JADE1, MRPS18A, NCSTN, NFKBIE, NIPSNAP2, PCMTD1, PDE7A, POLDIP2, RAE1, RASSF1, RNF115, SHC1, SLFN5, SSBP4, STIM2, UBA1, UBASH3B, USP42, XIAP, ZNF511
Column: 41698_2025_1236_MOESM1_ESM.pdf-1159-CDK5RAP1

Genes (36): APIP, ARL5A, ATG13, ATP5MG, B3GNT2, DPP4, EIF3A, FAF2, FAM50A, H2AC6, HACL1, IFT20, ITM2A, MAP2K7, MAP3K5, METTL23, MRPL46, MTRFR, NOL7, PARP10, PHIP, PTPN4, RNASEH2B, RORA, STAT1, STAT6, SUZ12, SVIP, SYTL2, TBC1D5, TZMP1, USP11, UTY, VPS36, XPO1, YJU2B
Column: 41698_2025_1236_MOESM1_ESM.pdf-1160-LYRM1

Genes (35): ADD1, AGFG2, ARHGAP17, ARL16, BRD4, CASC3, CCDC88C, CCDC93, CLPP, DUSP16, ECHDC1, ENO2, GLRX3, INPP5K, KPNA3, MRPL17, NCBP2AS2, NDE1, NPC1, NUP214, OVCA2, PDE6D, PLIN2, RBL2, RNF145, SCFD1, SLC16A1, SNRNP70, TAF12, TCERG1, TRERF1, TSPAN5, URI1, USP47, YWHAG
Column: 41698_2025_1236_MOESM1_ESM.pdf-1161-SAMD9

Genes (36): A1BG, ARHGEF3, CERT1, CUX1, CYB561A3, CZIB, DENND10, DKC1, FARSA, GIMAP2, GNL2, H1-3, ICE1, KDM6A, KIFAP3, MRPL2, MRPS21, NADSYN1, NBPF15, NFU1, NUB1, NUDT3, PDPK1, PLPBP, PPM1D, PPP6R1, PUM2, SETD3, SIRT7, SLC2A4RG, SLC35H1, SLC39A10, THUMPD1, UBE2V1, WBP2, ZNFX1
Column: 41698_2025_1236_MOESM1_ESM.pdf-1162-HSD17B12

Genes (36): C1orf122, CLEC2B, EXOC1, GNG10, HK1, HMCES, IFI44, IKBKG, KIAA0319L, LIMD2, LSM7, MPRIP, MTX1, NDUFA3, NFKBIZ, NGLY1, PMPCB, PPP3R1, PRPF19, PSMD2, PSMG2, PSTPIP1, RABEP1, RNPS1, RTCA, SGF29, SIVA1, SLC25A26, SMNDC1, SNRNP27, STAMBPL1, TMEM138, TPP2, TRNAU1AP, TXNDC9, VPS13D
Column: 41698_2025_1236_MOESM1_ESM.pdf-1163-CASP3

Genes (34): AKTIP, ARID1A, BAZ2A, BTLA, CDC40, COMMD5, COX7A2L, CTDSP2, DAPP1, EPHX2, GBF1, H2AJ, HNRNPH1, HNRNPL, KPNA4, LSM6, MANBA, MAP2K5, MARF1, MYBL1, P4HA1, PHB2, PIGP, PIK3CD, PLEKHA3, PRDM2, RUNX1, S100PBP, TAPBPL, TBCA, TMEM80, TMEM87A, VOPP1, XPO6
Column: 41698_2025_1236_MOESM1_ESM.pdf-1164-ACOT8

Genes (36): ATG4B, BCL7C, BROX, C6orf62, CCDC25, COG5, CYTH4, DNAJC3, ECHDC2, GNPAT, IKZF3, KLC1, MALSU1, MED11, NCOA4, NENF, NLRC5, NUBP1, OSTM1, PEX11B, PFDN2, PGM1, PKN1, PLEKHA1, POLR2H, PPWD1, PYGO2, RAB1A, SDR39U1, SLC7A6, SPNS1, STAU1, SYTL1, TAF15, TIAL1, TSEN15
Column: 41698_2025_1236_MOESM1_ESM.pdf-1165-MAGOH

Genes (35): ADAM10, ARMC1, ARMC8, CDK13, CHFR, CPNE1, DBF4, DCTN5, DHPS, DIP2A, EBNA1BP2, HNRNPAB, MMP24OS, MRPS22, MTDH, PCNX1, PDE4DIP, PPP2R3C, PSAP, RARS1, RTN4, SCLT1, SEC31A, SLC25A1, SRPK1, SRSF3, SSR1, SYNCRIP, TBC1D20, TINF2, TMEM165, TRAPPC2L, TSSC4, ZNF148, ZNRD2
Column: 41698_2025_1236_MOESM1_ESM.pdf-1166-TOMM70

Genes (35): ACO2, ASCC2, ATP6V1H, C21orf91, CCT4, CKAP2, COPS3, CRIPT, DESI1, DNAJC9, EGLN1, FAAP20, GAPVD1, H1-10, HDDC2, IRAK4, IRF2, LUC7L3, MRPL50, NAA60, NDUFS1, NEK9, NFATC2, NMRAL1, OCIAD1, PIM2, PLGRKT, R3HCC1, SDHD, SIGIRR, TAF10, TRAF3IP3, TRIM38, USP20, WDR45
Column: 41698_2025_1236_MOESM1_ESM.pdf-1167-RAPGEF1

Genes (36): AKT2, AP3S1, AP4B1, API5, C18orf32, CHMP5, CTNNBL1, DGLUCY, EBAG9, EIF4E, GIMAP6, IL27RA, IMMP1L, JAGN1, MED31, MZT1, NDUFV1, PPCS, PPP1R16B, PPP6C, PSENEN, PSMG3, PTPN1, RAB4A, SPAG7, SRP68, SYS1, TBC1D15, TBPL1, TMX4, TNKS, TOLLIP, U2AF1L4, YEATS4, YY1AP1, ZFYVE28
Column: 41698_2025_1236_MOESM1_ESM.pdf-1168-EXOSC8

Genes (35): AP3M1, ATAD2, ATRAID, CRTC2, DGCR6L, E2F4, ELOC, EMC8, EXOC2, FNDC3A, HUWE1, JMJD6, LSM12, LUZP1, MBD5, MBNL2, PFDN4, PHACTR2, PHF11, PLEKHM1, POLR2I, PPP1R21, RIC8A, RUVBL1, SHLD1, SPIDR, THAP1, TRIM28, TSEN34, TUBGCP2, VMA22, WASHC1, XPC, ZAP70, ZCCHC17
Column: 41698_2025_1236_MOESM1_ESM.pdf-1169-CCDC90B

Genes (35): ACP1, AK3, ASB1, ATG2A, B4GALT3, CAMK2G, CCT3, CD2AP, CENPM, CEP120, CREB3, EXOSC3, FRA10AC1, FYCO1, GSKIP, H1-4, HDAC7, IP6K1, IPO7, KANSL1, KAT7, KIZ, MAP2K2, MRTFA, MTIF3, NFX1, PPP6R3, RALGDS, RB1, RHNO1, SUPT7L, TMUB2, WAC, ZC3H18, ZDHHC3
Column: 41698_2025_1236_MOESM1_ESM.pdf-1170-CHRM3-AS2

Genes (35): AGA, ALG5, AP2B1, CCNQ, CCT2, CDK11A, CDK5RAP3, CDV3, FLOT2, GGA2, HIBCH, HIGD2A, LMBR1, LRRC41, MAP7D1, NOAZFP, NSMAF, NUP42, OAS2, OCIAD2, PLAA, PLEKHO1, PMS1, POLD2, PRPSAP2, REEP3, SCRN2, SECISBP2L, TSEN54, UBE2A, UBE2G2, UMAD1, VBP1, ZMYM5, ZNF430
Column: 41698_2025_1236_MOESM1_ESM.pdf-1171-FIP1L1

Genes (35): ARHGAP1, BCCIP, DNAJB14, EFR3A, FRG1, GK, IER5, KTN1, MBD4, MRPS31, NDUFAF2, PAFAH1B3, PCSK7, PMM2, PRKD2, PSEN1, PSPC1, PTPRA, RCOR1, RECQL, RELCH, REV1, RIPK1, SDCCAG8, SDE2, SLC35B2, SMYD3, SPG11, SRSF10, STAT4, TBC1D10A, TMEM101, TNFSF13B, USP48, XPO4
Column: 41698_2025_1236_MOESM1_ESM.pdf-1172-OGFR

Genes (36): ACLY, ALKBH6, ANKLE2, APPBP2, CYP2R1, DAZAP2, DDHD1, DESI2, DHX15, DLD, EIF2S1, EPN1, EVI2B, FAM120A, GPR174, HDDC3, HIKESHI, KIDINS220, MAP4K1, MBTPS1, MRPS27, NDUFA11, PAIP1, RAB6A, RANBP3, RFXANK, RMC1, RPP38, RRAGA, RWDD1, SUCLG2, TMEM11, TRAP1, UBE4B, UBR5, YIPF5
Column: 41698_2025_1236_MOESM1_ESM.pdf-1173-SLC41A3

Genes (35): AGAP2, AHCTF1, ARL6IP1, ARRDC1, BRD3, CBX5, CCNT2, CHD8, CPSF2, GOSR1, JKAMP, KIAA1143, MCFD2, MICOS10, MRPL37, OARD1, PACS1, PIK3C3, RBM10, REXO2, RHBDD2, RMDN3, RPF1, RSPRY1, RTRAF, SMARCC2, SND1, SPSB3, STX18, SUSD6, TAOK1, TMEM203, TXNDC11, VRK2, WDR37
Column: 41698_2025_1236_MOESM1_ESM.pdf-1174-FDX1

Genes (36): ABHD13, ATG14, ATP5PO, ATPAF1, CDKN2D, CNOT9, CTSS, DCAF16, DHX8, DRAM2, EIF4A1, GATAD2B, GNAS, GON7, GTPBP10, HAUS4, KLF13, LUC7L, LZIC, ME2, MED21, NELFA, NT5C3A, PBRM1, PIGX, POR, RNF34, SSRP1, TAOK3, TCF25, TES, TIMCC, TMEM259, UQCC5, YWHAE, ZNF292
Column: 41698_2025_1236_MOESM1_ESM.pdf-1175-IKBKB

Genes (36): ACADM, AIMP1, BLCAP, CYB5A, EIF1B, FBXO42, G3BP2, GLMP, IFITM2, IMPA1, MAN2B1, NCKAP1L, NIT1, NSD1, PAGR1, PARP15, PIK3R5, POM121, PRKCB, PUM3, PURA, RC3H1, SDHAF1, SNX6, SPG21, SPNS3, SSB, STX4, TAF6, THOC2, TIMP1, TMEM106B, TNF, TYW3, WBP4, ZC3H7A
Column: 41698_2025_1236_MOESM1_ESM.pdf-1176-NUP107

Genes (33): ALG3, ARL14EP, BTN3A1, C1orf35, CASP6, CDK11B, CSNK1G3, DGKE, DMTF1, DNAJA3, DZIP3, FAF1, GNB1, GPBP1L1, MACO1, MDFIC, MRPL44, MRPS33, MTMR14, NFATC2IP, NFIC, NUMB, PPIE, RICTOR, RNGTT, SLC7A6OS, SRP19, SURF1, TBC1D14, TMA16, TMEM263, TOMM5, TRIM22
Column: 41698_2025_1236_MOESM1_ESM.pdf-1177-DDX41

Genes (35): ACTR6, ASXL2, ATXN2, CARD8, CBL, CBR1, CYSTM1, DNAAF2, DUS3L, EDEM3, EI24, FBXL15, GNB5, GPN1, GPS2, LAX1, MIB2, MYNN, NDUFA5, NIPAL3, OXNAD1, PAFAH1B1, POLE3, PRPSAP1, PRR14, RAB11A, RMND5A, RNFT1, SAR1A, SART1, TAF11, TMC6, ZFAND3, ZNF24, ZNF524
Column: 41698_2025_1236_MOESM1_ESM.pdf-1178-DNTTIP1

Genes (35): AFF1, BRD7, BSDC1, CBFA2T2, CD164, CD84, CEP250, COPS5, DNAJC21, ECE1, FBXL5, FGFR1OP2, GCDH, GOLGA2, GPATCH2L, HEBP2, HSD17B7, INPP4A, LBR, LPP, MARCHF3, MAZ, MDM4, MYG1, NCBP3, NCK1, NIFK, RNPC3, RO60, RPIA, SREK1, TOP2B, USP1, YY1, ZZEF1
Column: 41698_2025_1236_MOESM1_ESM.pdf-1179-TCEAL8

Genes (36): AAK1, ANKRD36B, ASNSD1, C12orf76, CCNL2, DDX17, DNMT1, DOCK2, FAM204A, FLAD1, GCLM, HMGXB3, ITGA4, KHDC4, LPGAT1, MED10, NDUFV3, OXLD1, PDXK, PHF5A, PTCD3, RAB22A, RAB37, RELB, RNPEP, RPAP2, SCAF4, SEC22C, TASOR, TMEM107, TMEM43, TRRAP, XPNPEP1, XTBD1, YPEL3, ZRANB2
Column: 41698_2025_1236_MOESM1_ESM.pdf-1180-TRAF7

Genes (36): ACBD6, AP5M1, ATF7IP2, ATP6V0E2, C1GALT1, CCDC137, CNPPD1, CPNE3, CSTF2T, DIDO1, EXOSC1, FMC1, FOXO3, GART, GATAD2A, GIT2, GPATCH4, ICE2, KDELR1, MAP4K5, MBD1, MLLT10, NME6, NSUN5, PANK2, PHAX, POLDIP3, POLR2C, QTRT1, RCC1L, SFT2D2, SLC25A45, SMARCA2, TNFSF14, WDR46, ZNF106
Column: 41698_2025_1236_MOESM1_ESM.pdf-1181-PTTG1IP

Genes (36): ACD, ARFRP1, BAG4, CAAP1, COP1, COX14, CWC15, CWC27, DHRS4, DYNC1H1, EAPP, GMPS, LPCAT3, MTA2, NBR1, PFKP, PLEKHA2, PRKCSH, PSMD12, RABEPK, RBM22, RPRD2, SLC50A1, SLIRP, SMIM15, TOR1AIP2, TP53RK, TRAPPC6B, TTC32, UFSP2, UHMK1, XRN2, ZBED5, ZMYM2, ZNF267, ZNF410
Column: 41698_2025_1236_MOESM1_ESM.pdf-1182-MED8

Genes (35): AP1G1, ATG16L2, ATP5PD, BRD9, BTN2A1, BZW2, CDC27, CNPY3, DCK, DHRSX, DPF2, EEFSEC, EIF5B, FAM241A, FASTK, LSM14A, LTV1, MRPL32, NOA1, NPRL2, NR1D2, PCID2, PPIL2, PSMB5, RAB28, S1PR4, SLTM, SRSF8, STK16, SUMF1, TPD52, TRAF5, UBA7, YTHDF2, ZNF33A
Column: 41698_2025_1236_MOESM1_ESM.pdf-1183-SIPA1

Genes (34): ABCG1, ADIPOR2, AP1S2, BTF3L4, CHLSN, CISD1, DNAJC17, FUOM, IQCB1, KDM5A, MAP3K11, MAPKAP1, MPLKIP, MTLN, MTO1, MTREX, NT5DC1, PARP6, PCNX2, PHF14, PMS2, RAD51C, RRM1, SACM1L, TFDP1, TNPO3, TRABD, U2SURP, USP33, USP39, VEZF1, WDR6, ZNF76, ZNF791
Column: 41698_2025_1236_MOESM1_ESM.pdf-1184-USP9X

Genes (36): BRAP, CASP8AP2, CCNB1IP1, CTR9, DDX23, DHX29, DHX38, EIF1AY, ELP5, ESCO1, FBRS, GTF2I, HES4, HSF1, LNPEP, MRPS10, MRPS24, MSH3, NAA15, NAPG, NIP7, NOL11, PARP4, PHYKPL, POLR2B, SDAD1, SDHA, SEC23B, SLBP, SMAD2, SMIM10L1, SRSF6, STOM, TGFB1, TMEM219, TRIM27
Column: 41698_2025_1236_MOESM1_ESM.pdf-1185-ITFG2

Genes (35): AMZ2, AP3D1, ARFIP2, ARID4A, C22orf39, CCDC47, CERK, CFAP298, CHTF8, CIAPIN1, COMMD2, DALRD3, ENTPD4, EP300, HAT1, HDGFL2, HIPK3, IGSF8, MOGS, NFKB2, NSMCE2, NUP54, NUP62, PRCP, RPP25L, RSRC2, SLC10A3, SLC30A9, SMPD1, SPRY1, SREBF2, STYX, VPS35, ZBTB1, ZFP90
Column: 41698_2025_1236_MOESM1_ESM.pdf-1186-ASCC3

Genes (33): ABHD18, ADPRM, ARL6IP4, CAMK2D, CCDC97, COASY, CWC25, DNPEP, DOCK10, DOCK11, ELMO2, GGA1, GRIPAP1, IRF3, KPNA1, MED4, MEI1, METTL5, NAAA, POLR2M, PTGES2, RNF146, S100A10, SF3A3, SF3B1, SMPD4, SMYD2, THAP11, TOMM40, UBN1, YIPF6, YTHDF3, ZCCHC9
Column: 41698_2025_1236_MOESM1_ESM.pdf-1187-C4orf3

Genes (35): AASDHPPT, ALKBH3, ANAPC13, BEX3, C5orf24, CDC50A, CUL4A, DNAJB12, DNAJC2, DYNC1I2, ERO1A, GOLPH3, GTPBP6, HERC2, ICAM1, INO80, INTS10, IST1, KLHDC2, LRPPRC, MSMO1, NBN, PIGF, POLR2J, POLR2K, PPA2, RBM18, RETREG3, RGS16, RPAP3, SEC22B, TDG, TMED5, TWF1, VPS39
Column: 41698_2025_1236_MOESM1_ESM.pdf-1188-EIF4EBP2

Genes (36): AHSA1, AP3B1, ARHGEF9, C2orf69, CEBPG, CUL2, CXXC1, ELAC2, ERCC3, EXOSC7, FASTKD4, GFER, GLYR1, GPX7, GSR, HMGXB4, KDM2B, LENG1, LRCH4, MCPH1, MRPS26, NDUFB1, NEMF, ORAI1, PCYOX1L, PLRG1, RAB5C, RAF1, RDH14, RNF214, SMG9, SPATA13, TTC1, UHRF2, USE1, XRCC1
Column: 41698_2025_1236_MOESM1_ESM.pdf-1189-ZNF326

Genes (35): ATG101, BACH1, BRMS1, C15orf61, CCNC, CS, DCAF15, DUSP6, FAM120AOS, GMFG, GTPBP4, HAUS3, HUS1, IER3, ITCH, KLHDC3, KLHL9, KRR1, MACF1, NIT2, PML, POLB, PPIH, PRKDC, PTPRE, RING1, RNF14, SH2D1A, TAF9, TMEM175, TOR1AIP1, TRPT1, UPF3B, ZBTB38, ZC3H15
Column: 41698_2025_1236_MOESM1_ESM.pdf-1190-MPHOSPH10

Genes (35): ATP6V0A2, CCAR1, CRKL, CUL1, DHRS7, DYNC1LI1, FARSB, FNIP1, GINM1, GTF2H1, ITFG1, ITPR1, KIF13B, LRCH3, MAPKAPK5, MICU2, MOCS2, MRPL42, NUDC, PHKG2, PMPCA, PYROXD1, SDHAF3, SERPINH1, SNRNP40, SNX29, SRFBP1, SRPK2, STK24, SUCO, TCP1, TENT2, TMEM256, UBLCP1, UTP11
Column: 41698_2025_1236_MOESM1_ESM.pdf-1191-LINC00649

Genes (36): ANAPC1, ANAPC16, BUD23, C19orf25, CAB39, CALM1, CEP135, FAM174C, GLT8D1, HMGCS1, INO80D, INPP5D, KMT2E, KPNA6, MAF1, MFF, MFNG, MIF, MRPL20, NIPSNAP1, NSFL1C, ODF2, ORMDL1, OXCT1, PLD3, POLK, PPP4R2, PYURF, RNF111, SYNE1, THEMIS, TUBA1C, TYW1, USP8, VCPKMT, ZC3H8
Column: 41698_2025_1236_MOESM1_ESM.pdf-1192-FBXO44

Genes (36): ACSL5, ARHGEF2, BAG5, BORCS6, CCDC28A, COX19, CRNKL1, DPM1, DUT, EPS15, FPGS, HDHD3, HMG20A, ID3, IWS1, LTBP4, LYRM2, MAP2K1, PAPOLA, PHYH, PRPF3, PWP1, RAB35, RC3H2, SAP30BP, SERGEF, SREK1IP1, SRRT, TMBIM4, TMEM115, TMEM35B, TOP1, TRANK1, TSTD1, VAMP3, ZFAND2B
Column: 41698_2025_1236_MOESM1_ESM.pdf-1193-PTPMT1

Genes (36): AGL, AKNA, ATXN1, C19orf12, CDS2, CEBPZOS, CMAS, COMMD10, CSGALNACT2, CYB5R1, EIF3J, H2AC25, HDAC10, MDM2, MRPL55, NAP1L4, NCBP2, NFAT5, NIPA2, NUDT2, OXSR1, P4HTM, PDLIM2, PPP2R5E, PPP6R2, RMP24, RNH1, SF3B3, STING1, TACC1, TIA1, TM2D1, UBA3, UBR4, UTP18, YTHDC2
Column: 41698_2025_1236_MOESM1_ESM.pdf-1194-CNDP2

Genes (35): ADSS2, AK6, ASTE1, BORCS7, CAND1, CARD11, CHID1, CNTRL, CRK, EIF4G1, EXOC7, GRK2, HAGH, METTL17, METTL26, MKNK2, NBAS, NDUFB9, NECAP1, NTMT1, PFKL, PPP2R5A, PTBP3, PTPN11, RBM4, RRS1, SLC1A5, SLC30A5, SNTB2, SON, SUSD3, TM9SF4, UBA2, UQCRC2, ZNF281
Column: 41698_2025_1236_MOESM1_ESM.pdf-1195-KPNA2

Genes (36): AKR1B1, ARHGAP30, ARHGEF7, BMS1, CCDC91, CDC5L, CERS2, COMMD9, CSNK2B, CTDNEP1, CTDSP1, EIF2AK2, ETFDH, FLYWCH2, IFRD2, KYAT3, LAS1L, LRRC47, LRRC8C, MAP3K8, MRPL24, PARN, PES1, PLPP5, PSMA1, R3HDM1, SCYL1, SMG6, STARD7, STAT5B, SUPT16H, TFB1M, TIMM10, TPD52L2, ZFX, ZGPAT
Column: 41698_2025_1236_MOESM1_ESM.pdf-1196-THRAP3

Genes (36): APH1A, ARB2A, ATG4D, CBX1, CDK9, CTBS, CYP20A1, DICER1, DPM3, EIPR1, ERGIC2, GPX4, H2BC12, IFNGR1, ISCA2, LUC7L2, MCM3AP, MFAP1, MRPL9, NPDC1, RAD50, RCOR3, RETREG2, SELENOF, SUPV3L1, TAF2, TCF12, TMEM167B, TOPBP1, TVP23B, UQCC3, WRAP73, ZBTB11, ZBTB24, ZMAT3, ZNF195
Column: 41698_2025_1236_MOESM1_ESM.pdf-1197-GAK

Genes (33): ACYP1, BANP, CASP4, CDIPT, CHD9, CRLS1, CUTC, DCAF13, DCAF5, DDX56, DIS3, DNAJA4, EHMT1, ELL, EMC2, GPATCH2, HCFC1, HGS, IDH3B, MGAT2, MRPL16, PIGC, PITPNB, PRKRIP1, SF3A2, SHOC2, TPST2, TRAF1, ULK3, UNC50, UNG, VPS26C, ZNF451
Column: 41698_2025_1236_MOESM1_ESM.pdf-1198-CCDC22

Genes (36): ABI1, ADAR, BIN1, CLDND1, ERBIN, ETV6, FNBP1, GRWD1, GTPBP8, LTN1, MICOS13, MRPL11, MRPL23, MSRA, NUDT16L1, OTULINL, PDCL, PDXDC1, PJA2, POM121C, PTAR1, RNF113A, RXRB, SEC24B, SEL1L, SETX, SLAIN2, SMARCC1, SUCLA2, TMEM41A, TP53I13, UBAP1, UCHL3, USP14, UTP23, VPS4B
Column: 41698_2025_1236_MOESM1_ESM.pdf-1199-FAM208B

Genes (35): ANKRD13D, ARRDC3, BCL2L13, CARD19, CDC73, CEP85L, CUL3, DAP, DHX30, DYM, ELK3, ERICH1, FBXW2, FHIP2A, HARS1, HIF1A, IKBKE, LGALS8, MIA2, MRRF, MRTO4, NUBP2, OGDH, PPIL3, SIGMAR1, SOAT1, SPRTN, SUPT3H, TMEM134, TMUB1, UBE2K, USF2, VPS13B, WDR54, ZNG1B
Column: 41698_2025_1236_MOESM1_ESM.pdf-1200-RPF2

Genes (36): ACAP1, ANO6, ATP5MC2, BABAM1, C15orf40, C6orf89, CAMTA1, CD226, CNOT1, DBNDD2, DPH3, EED, FBXO9, KARS1, MED27, MRPL19, MTG1, NAE1, NECAP2, NEDD1, NLRC3, NSL1, PABPN1, PKN2, PLEC, POGZ, POLE4, PUS7L, RASSF7, STK10, SYNJ2, UBE2H, WDR77, ZCCHC10, ZNF22, ZNF622
Column: 41698_2025_1236_MOESM1_ESM.pdf-1201-ACYP2

Genes (36): ABHD17A, ANAPC5, ANKRD17, ATF2, CDK5RAP2, CHRAC1, CSNK2A1, EIF2B5, ENY2, ERLEC1, FAM3A, IARS2, JARID2, LONP2, MAP3K7, MAPRE1, MCMBP, METTL14, MFSD1, NARS1, NKG7, NOP14, NTPCR, OGFOD3, OLA1, PGS1, PIP4K2A, PSMG4, RABL6, SCAPER, SIN3A, SMG7, SP140L, TPRKB, VRK3, ZC3H13
Column: 41698_2025_1236_MOESM1_ESM.pdf-1202-PGM2L1

Genes (35): ARID1B, ATG5, CNOT8, DLST, DYNLL1, EMB, FBXW11, GON4L, HP1BP3, IARS1, LCOR, MARK3, N4BP2L1, NCOA2, NUDT16, PDLIM5, PEX39, PIGH, PPIP5K2, PPP3CB, PRKAR1A, SEC63, SNRNP200, SNRPG, STARD3, TMEM87B, TMSB10, TNRC6A, TRPC4AP, UCHL5, USP4, VIRMA, VPS13A, ZNF593, ZNHIT3
Column: 41698_2025_1236_MOESM1_ESM.pdf-1203-RAB14

Genes (36): ACAP2, AGK, ANKRA2, BRIX1, CDK10, CHD4, CLINT1, CRY1, CUL5, ECSIT, GANAB, GOLGA8B, GPR137B, GRAMD2B, GRB2, GTF2H5, IFI16, IGF2R, KPNB1, NSMCE4A, OPA1, PHF21A, PTDSS1, RBM17, RINL, ST3GAL5, SUMF2, TBP, TCTA, TMEM50B, TPRA1, UBE2Q2, WDR70, XRN1, YPEL2, ZNF706
Column: 41698_2025_1236_MOESM1_ESM.pdf-1204-MTPN

Genes (36): ACIN1, CHCHD3, COPS7A, CREBZF, DDX42, DTX2, EIF2AK1, FAM111A, GNPDA1, ITGB1, KIN, LMNB1, MAPK1, METAP1, MOAP1, MRPL10, NOL8, PCIF1, PDS5A, PYM1, RCHY1, RSRC1, SART3, SAT2, SPAG9, SPRYD3, STAG1, SURF2, SVBP, TDP2, TXNRD1, U2AF2, VPS37A, YDJC, ZBTB7A, ZNF32
Column: 41698_2025_1236_MOESM1_ESM.pdf-1205-DNM2

Genes (35): ABCE1, ABHD3, ARFGAP2, ARMCX6, ATOSA, ATP11B, ATP2A3, BBIP1, BCAS4, CENPT, CEP63, CREB1, CXorf38, CYTH2, EXOSC5, GLMN, GSK3B, HERC5, MBIP, MED16, PRDX4, RAB3GAP2, RNF6, SDF2, SRSF1, TBC1D17, TMEM70, TOMM22, TRIM26, TSLIG3C, TSN, UPF2, USO1, WDR82, YAF2
Column: 41698_2025_1236_MOESM1_ESM.pdf-1206-NEPRO

Genes (35): ADPRS, ARMC10, ASB8, ATG3, ATXN3, CNOT3, CTSW, CYFIP2, DDX60L, DEDD, FBXL3, GORASP2, IMP4, KLHL28, LENG8, MCTS1, MRPL21, MRPS5, NDUFAF8, NSUN2, NUP153, PTEN, RAB29, RFFL, RHOT2, SLU7, TMEM147, TMEM33, TRMT2A, TRPM7, UBE2V2, UBE4A, VEZT, VTI1B, ZCCHC8
Column: 41698_2025_1236_MOESM1_ESM.pdf-1207-VPS13C

Genes (36): ADISSP, ARCN1, ATG12, BAG6, BNIP2, CCL4, CKAP5, CLSTN1, COA5, DCUN1D5, DEGS1, DNM1L, GGNBP2, GMPR2, GOLT1B, GRHPR, ITGAL, ITPR2, KATNA1, KIAA0040, LIPA, MGAT4A, MRPL45, MRPL49, NUCKS1, NUP50, RAB18, RAD23B, RP9, RPAIN, STK26, STX12, TBCD, TIMMDC1, TRAK2, TRIM14
Column: 41698_2025_1236_MOESM1_ESM.pdf-1208-PLP2

Genes (33): CEP43, COX10, CTBP1, DENND1C, DHX16, ENOPH1, FBXO3, FTSJ1, GLRX5, HIPK2, IBTK, IDH3A, LHPP, MRPS35, NDRG3, NOPCHAP1, POLR2D, PRPF38A, RBM6, RBMX2, RPP30, SGTA, SLC66A3, SP3, TBC1D9B, TBXAS1, TMPO, TSR2, UBR2, UBXN2A, UFL1, ZFAND6, ZNF688
Column: 41698_2025_1236_MOESM1_ESM.pdf-1209-SRPRB

Genes (30): ADPGK, AKT3, ANKRD49, DCAF6, ELF2, GAB3, GIGYF2, GZMK, HADH, HEBP1, HSD17B8, NBEAL1, NMRK1, NOB1, NOP16, NPRL3, PEX16, PIBF1, PIN4, SEL1L3, SMC1A, SMIM7, SNAPC2, TDP1, TRAPPC12, UPF3A, VMA12, ZMYND11, ZNF75A, ZSWIM7
Column: 41698_2025_1236_MOESM1_ESM.pdf-1210-PI4KB

Genes (32): AGO3, C6orf136, CASS4, CIZ1, CNPY2, COX11, CRELD1, DRG2, DYNC1LI2, EHMT2, ENOSF1, GOLM2, GPR171, GTF2F2, HERC4, IL2, JCHAIN, MAPKAPK2, PSPH, PTPN13, RAB24, RALBP1, RIMOC1, SLC30A7, SMARCD1, SNX4, TRDMT1, TTC14, UBXN11, VAV1, ZNF302, ZNF581
Column: 41698_2025_1236_MOESM1_ESM.pdf-1211-BET1

Genes (26): ANGEL2, BRI3, CD81, CREG1, DAXX, DPP8, INIP, LDAF1, LTBP3, MATK, MITD1, NAA10, NFATC3, NMT2, PPP1R35, RMDN1, SBF1, SLC4A1AP, SP2, SWI5, TANGO2, TM9SF3, TMEM9, TMX2, TRIM56, WASHC2A
Column: 41698_2025_1236_MOESM1_ESM.pdf-1212-MLLT6

Paper: PMC12816669 (part 6 of 6)
